Paper: PMC8313829
Gene lists read by software from the paper's tables and supplementary files (Rummagene). Names were converted to human gene symbols, whatever the organism studied; row order is not kept.

Column: fonc-11-709077.nxml--Gene
Caption: regression model was used in the training set. Nine genes and their coefficients ( **Table 2**)  Coefficients in the LASSO Cox regression modelGSDMDGSDMECASP4GSDMCNLRC4APIPAIM2CASP3IL18
Genes (9): GSDME, NLRC4, AIM2, GSDMD, APIP, IL18, GSDMC, CASP3, CASP4

Column: Table_8.xlsx-RISK_cor-gene2
Caption: of Pearson Correlation Coefficient (|Cor|) ≥ 0.6 were considered as the strong-correlated genes ( **Table S8**)  Risk-related genes  Click here for additional data file
Genes (118): ATP8B4, PLEK, BIN2, CRTAM, PIK3CG, CD1D, LAPTM5, GIMAP5, PTPRC, AKAP5, GBP5, ST8SIA4, CD200R1, LILRA1, RNASE6, GPR82, SAMHD1, HAVCR2, MS4A6A, EAF2, RCSD1, C1QC, CD80, C3AR1, CYTIP, PDCD1LG2, MS4A4A, IGSF6, GIMAP4, CD300A, ZC3H12D, LRRC25, SCIMP, GIMAP8, LCP1, MSR1, FPR2, LILRB2, SLFN12L, MNDA, FCGR3A, PARP14, LAIR1, RGS18, ARHGAP25, NCKAP1L, BIRC3, IL2RA, RUFY4, AIF1, PIK3AP1, GIMAP2, TNFRSF9, SRGN, SIGLEC11, THEMIS, CASP5, CYSLTR1, TMEM79, CASS4, SP140, DOCK2, EVI2B, SH2D1A, ARL11, HK3, CD38, DNAJC5B, HCLS1, TNFSF8, CYBB, TLR8, GPR65, IL15, SAMD9L, SLC7A7, NMI, SLC8A1, IRAG2, PTPRO, TIPE2, APBB1IP, LAT2, SIRPB2, TRAT1, C1QA, SLA, CLEC4A, AIM2, TMEM156, SAMSN1, GAB3, TASL, PTPN22, RASSF4, OTULINL, VAV1, ARHGAP9, CR1, TNFSF13B, LILRB1, CALHM6, CD84, ABCD2, NLRC4, ITGB2, TIMD4, SAMD3, ADAM28, CD72, CD53, CCR5, TFEC, CD86, GIMAP7, CD69, C1QB, GCNT1

Column: Table_1.xlsx-PRGs-DEGs_Tumor_v_s_Normal
Caption: Twenty PRGs (listed in **Table S1**)  Pyroptosis-related genes  Click here for additional data file
Genes (20): NLRP1, AIM2, GSDMB, FOXO3, NLRP3, CASP1, CASP4, NAIP, GSDMD, NLRP9, NLRC4, GSDME, IL18, GSDMA, DHX9, IL1B, GSDMC, PYCARD, CASP3, APIP
